Paper: PMC4596003 (part 1 of 4)
Gene lists read by software from the paper's tables and supplementary files (Rummagene). Names were converted to human gene symbols, whatever the organism studied; row order is not kept.

Column: NIHMS64791-supplement-Supplementary_data_6.xlsx-Data_6-Supplementary_Data_6_Regions_of_significant_copy_number_change_detected_using_GISTIC
Caption: Copy number analysis identified 173 and 37 genes with recurrent gain or loss, respectively (**Supplementary Data 6**)
Genes (131): ACAP3, AGRN, ANKRD65, C12orf71, C19orf12, C1QTNF12, C1orf159, C8orf74, CASC3, CCNE1, CCNL2, CCT2, CDK12, CNOT2, CPM, CPSF6, CPTP, CSF3, CTSB, DEFB130A, DEFB134, DEFB135, DEFB136, DNAI7, DVL1, ERBB2, ETFRF1, EVX2, FAM167A, FAM86B1, FAM86B2, FDFT1, FGFR1OP2, FNDC10, FOXA1, FRS2, GATA4, GRB7, GSDMA, GSDMB, HES4, HORMAD1, HOXD10, HOXD11, HOXD12, HOXD13, HOXD4, HOXD8, HOXD9, IKZF3, INTS11, INTS15, IRX2, ISG15, ITPR2, KCNMB4, KLHL17, KRAS, LMNTD1, LRRC3C, LYZ, MDM2, MED21, MED24, MIB2, MIEN1, MMP23B, MRPL20, MSL1, MTMR9, MXRA8, NEIL2, NEUROD2, NOC2L, NR1D1, NUP107, ORMDL3, PERM1, PGAP3, PINX1, PLEKHF1, PLEKHN1, PNMT, POP4, PPFIBP1, PPP1R1B, PRSS55, PSMD3, PTPRR, PUSL1, RAB3IP, RAP1B, RAPGEFL1, RASSF8, RNF223, RP1L1, SAMD11, SAXO6, SCNN1D, SDF4, SLC35E3, SLC35G5, SMCO2, SOX1, SOX11, SOX7, SSPN, SSU72, STARD3, STK38L, TAS1R3, TCAP, THRA, TM7SF3, TNFRSF18, TNFRSF4, TTC38, TTLL10, UBE2J2, UQCRFS1, URI1, USP17L2, USP17L7, VSTM2B, VWA1, XKR6, YEATS4, ZNF316, ZNF705D, ZNF853, ZPBP2

Column: NIHMS64791-supplement-Supplementary_data_6.xlsx-Data_6-Unnamed_4
Caption: Copy number analysis identified 173 and 37 genes with recurrent gain or loss, respectively (**Supplementary Data 6**)
Genes (147): ACAP3, AGRN, ANKRD65, APLP2, ATAD3A, ATAD3B, ATAD3C, AURKAIP1, B3GALT6, BCAT1, BEST3, BHLHE41, BLK, BMAL2, C12orf71, C19orf12, C1QTNF12, C1orf159, C8orf74, CASC3, CCNE1, CCNL2, CCT2, CDK12, CNOT2, CPM, CPSF6, CPTP, CSF3, CTSB, DEFB130A, DEFB134, DEFB135, DEFB136, DNAI7, DVL1, ECE2, ERBB2, ETFRF1, EVX2, FAM167A, FAM86B1, FAM86B2, FDFT1, FGFR1OP2, FNDC10, FOXA1, FRS2, GATA4, GRB7, GSDMA, GSDMB, HES4, HORMAD1, HOXD10, HOXD11, HOXD12, HOXD13, HOXD4, HOXD8, HOXD9, IKZF3, INTS11, INTS13, INTS15, IRAG2, IRX2, ISG15, ITPR2, KCNMB4, KLHL17, KRAS, LMNTD1, LRRC10, LRRC3C, LYZ, MDM2, MED21, MED24, MIB2, MMP23B, MRPL20, MSL1, MTMR9, MXRA8, NEIL2, NEUROD2, NOC2L, NR1D1, NUP107, ORMDL3, PERM1, PGAP3, PINX1, PLEKHF1, PLEKHN1, PNMT, POP4, PPFIBP1, PPP1R1B, PRSS55, PSMD3, PTPRR, PUSL1, RAB3IP, RAP1B, RAPGEFL1, RASSF8, RNF223, RP1L1, SAMD11, SAXO6, SCNN1D, SDF4, SLC35E3, SLC35G5, SMCO2, SOX1, SOX11, SOX7, SSPN, SSU72, STARD3, STK38L, TAS1R3, TCAP, THRA, TM7SF3, TMEM240, TMEM278, TNFRSF18, TNFRSF4, TTC38, TTLL10, UBE2J2, UQCRFS1, URI1, USP17L2, USP17L7, VSTM2B, VWA1, XKR6, YEATS4, ZNF316, ZNF705D, ZNF853, ZPBP2

Column: NIHMS64791-supplement-Supplementary_table_12.xlsx-Data_12-Unnamed_1
Caption: that either inactivated TP53 or led to MDM2 gene amplification (Supplementary Data 4 and **12**)
Genes (32): ATM, ATR, ATRX, BARD1, BRCA1, BRCA2, BRIP1, CHEK1, CHEK2, DAXX, FANCA, FANCB, FANCC, FANCD2, FANCE, FANCF, FANCG, FANCI, FANCL, FANCM, MDM2, MRE11, NBN, PALB2, POT1, RAD50, RAD51, TERF1, TERF2, TERT, TINF2, TP53

Column: NIHMS64791-supplement-Supplementary_data_4.xlsx-Data_4-Unnamed_51
Caption: supported by boundaries of CNAs detected by SNP arrays, confirming 69% of the events (**Supplementary Data 4**)
Genes (1966): AASDH, AASDHPPT, ABCA12, ABCA13, ABCA4, ABCA5, ABCA7, ABCC10, ABCC3, ABCC5, ABCG1, ABCG4, ABHD16A, ABHD18, ABLIM3, ABR, ABTB1, ABTB2, ACAA2, ACAD10, ACAP2, ACO1, ACOT8, ACOXL, ACSF2, ACTL6B, ACTMAP, ACYP2, ADAM18, ADAM32, ADAMTS12, ADAMTS19, ADAMTS20, ADAMTS3, ADAMTSL1, ADAP1, ADARB2, ADCK5, ADCY8, ADCY9, ADGB, ADGRB3, ADGRF4, ADGRF5, ADGRG6, ADGRL3, ADGRV1, ADISSP, ADK, ADORA2B, AEBP2, AFAP1, AFF2, AFF3, AFG1L, AGAP1, AGBL3, AGBL4, AGFG1, AGMO, AGO2, AGR2, AGR3, AGXT2, AHCTF1, AHR, AHRR, AIFM1, AK2, AK9, AKAP6, AKAP7, AKR1E2, AKT2, ALCAM, ALDH1A1, ALDH1A2, ALG6, ALG9, ALPK1, AMBN, AMBRA1, AMER1, AMFR, AMPD3, AMPH, AMTN, ANAPC5, ANK1, ANK3, ANKRD27, ANKRD54, ANKS1B, ANO1, ANO2, ANTXR1, ANXA10, ANXA11, AOPEP, AP3B1, AP3M2, APAF1, APBA1, APBB2, APLP2, APOBEC3A, APOH, APP, ARB2A, ARFGEF3, ARFIP1, ARGLU1, ARHGAP12, ARHGAP26, ARHGAP28, ARHGAP32, ARHGAP39, ARHGAP44, ARHGEF1, ARHGEF10, ARHGEF12, ARHGEF9, ARID1A, ARID1B, ARK2N, ARL6IP5, ARMH1, ARMH3, ARPC5, ASAP1, ASAP2, ASB8, ASCC1, ASCC2, ASCC3, ASH1L, ASIC2, ASIP, ASTN2, ASXL1, ASXL3, ATAD2, ATE1, ATG10, ATG16L2, ATG7, ATL2, ATP13A3, ATP13A4, ATP2B2, ATP2C1, ATP6V0A2, ATP6V0D2, ATP6V0E1, ATP8A1, ATP9B, ATR, ATXN1, ATXN2, ATXN7L1, AUTS2, AVL9, B3GLCT, BABAM2, BACE2, BACH1, BAIAP2L2, BATF, BCAR1, BCAS1, BCAS3, BCAS4, BCAT1, BCKDHB, BCLAF1, BCOR, BEST3, BIVM, BLK, BLMH, BMAL2, BMP7, BMPR1B, BNIP5, BOD1L1, BORCS5, BPGM, BRD10, BRD7, BRINP1, BRINP3, BRSK2, BRWD3, BSDC1, BSPH1, BTBD9, BTK, BZW1, C10orf71, C12orf43, C12orf56, C16orf96, C17orf67, C1D, C1GALT1, C20orf96, C2CD2, C4BPA, C5, C5orf15, C7, C8orf33, C8orf34, C8orf58, C8orf88, CA10, CAB39L, CABLES1, CACNA1B, CACNA1H, CACNA2D1, CACNA2D2, CACNA2D3, CACNA2D4, CACNB2, CACNG2, CADM1, CADM2, CADPS, CALD1, CAMK1D, CAMK2B, CAMK2G, CAMKMT, CAMTA1, CAP1, CAP2, CAPN12, CARMIL3, CARS2, CASP5, CASZ1, CATSPERB, CATSPERE, CBARP, CBL, CC2D2A, CCDC136, CCDC146, CCDC158, CCDC170, CCDC171, CCDC178, CCDC186, CCDC3, CCDC47, CCDC73, CCDC83, CCDC88A, CCDC88C, CCDC91, CCL11, CCNB3, CCNY, CCSER1, CD160, CD200R1L, CD244, CD2AP, CD3G, CD5L, CD6, CD80, CD8A, CD9, CDC27, CDC42BPA, CDC42BPB, CDC42BPG, CDC5L, CDC6, CDC73, CDH10, CDH12, CDH13, CDH16, CDH18, CDK1, CDK10, CDK12, CDK14, CDK5RAP2, CDKAL1, CDKL5, CDKN2A, CDR2L, CEACAM16, CELA1, CEMIP2, CENPP, CEP112, CEP120, CEP192, CEP350, CEP41, CEP89, CERS2, CERT1, CFAP107, CFAP20DC, CFAP221, CFAP46, CFAP58, CFAP69, CFAP77, CGAS, CGNL1, CHD1L, CHD2, CHIA, CHID1, CHLSN, CHM, CHMP2A, CHPT1, CHRDL2, CHRM2, CHRM3, CHRND, CHST12, CHST14, CHST3, CHST7, CHUK, CHURC1-FNTB, CIDEC, CIITA, CILK1, CKM, CLASRP, CLC, CLDN11, CLEC12B, CLEC16A, CLEC18C, CLINT1, CLIP1, CLK2, CLN8, CLOCK, CLPB, CLPTM1, CLTC, CLUL1, CLVS1, CLYBL, CMBL, CMPK2, CMYA5, CNBD1, CNOT10, CNOT2, CNOT6, CNOT8, CNPY3, CNST, CNTN4, CNTN6, CNTNAP2, COBL, COG1, COG6, COL13A1, COL14A1, COL16A1, COL1A1, COL21A1, COL4A1, COL4A4, COL6A3, COL8A1, COL9A3, COMMD1, COMMD7, COP1, CORO1C, COX10, COX4I2, CP, CPA3, CPA6, CPEB4, CPLANE1, CPM, CPNE1, CPNE4, CPQ, CPXM2, CR1, CR2, CRACDL, CRAMP1, CREB5, CRISP1, CRISP3, CRLF1, CROCC, CROT, CRPPA, CRTAC1, CRY1, CRYGA, CS, CSF1R, CSGALNACT1, CSMD1, CSMD2, CSMD3, CSNK1G1, CSNK1G3, CSPP1, CTBP2, CTDP1, CTNNA1, CTNNA2, CTNNA3, CTNND1, CTNND2, CTNS, CTSB, CUL2, CUL9, CXCL13, CXXC5, CYCS, CYTH1, CYTH2, CYTH3, DAAM2, DAB1, DACT2, DBF4, DCC, DCHS1, DCLK1, DCLK2, DCLRE1A, DCTN4, DDR1, DDR2, DDX17, DDX54, DEAF1, DEDD2, DEFB107B, DEFB130B, DEFB131A, DENND1A, DENND2B, DENND5A, DENND5B, DEPDC4, DEUP1, DGKB, DGKD, DHCR7, DHX15, DHX37, DHX8, DIAPH2, DIAPH3, DIDO1, DIP2B, DIP2C, DIPK1A, DIS3L2, DISP1, DLC1, DLG1, DLG2, DLG3, DLGAP1, DMD, DMRTA1, DMRTC2, DMWD, DMXL1, DNAAF1, DNAH11, DNAH14, DNAH17, DNAH6, DNAH8, DNAI7, DNAJC11, DNAJC21, DNAJC3, DNAJC5, DNAJC8, DNER, DNM1L, DNM2, DOCK1, DOCK4, DOCK5, DOCK9, DOK5, DPP10, DPT, DPY19L2, DPY19L3, DPYD, DPYSL3, DRC8, DRG2, DSCAM, DSE, DSG2, DSG4, DST, DSTN, DTNB, DTX2, DUS2, DUSP15, DUSP16, DYM, DYNC1I1, DYNC2H1, DYRK1A, ECD, ECE1, ECPAS, ECT2L, EDA, EDEM1, EEFSEC, EFCAB13, EGFR, EHBP1, EIF1AD, EIF2AK3, EIF2B5, EIF3H, EIF4B, EIF4ENIF1, EIF4G3, ELMO2, ELMOD1, EMC2, EML4, EML6, ENDOD1, ENOX1, ENPP2, ENSA, EPB41, EPB41L1, EPB41L4B, EPHA2, EPHA3, EPHA6, EPHB2, EPS15L1, EPS8, ERBB4, ERC1, ERC2, ERCC1, ERCC5, ERICH6, ERO1B, ESRRG, ESYT2, EXO1, EXOC3, EXOC4, EXOSC10, EXT1, EYA4, EYS, EZH1, F13B, F5, FAAP100, FABP6, FAF2, FAM111A, FAM131B, FAM135B, FAM149B1, FAM153A, FAM163A, FAM167A, FAM168A, FAM186A, FAM3D, FAM53B, FAM76A, FAM81A, FAM8A1, FANCI, FAR2, FAT2, FBN2, FBN3, FBXL13, FBXL17, FBXL18, FBXL20, FBXL3, FBXL7, FBXO10, FBXO25, FBXO28, FBXO38, FBXW10, FBXW12, FBXW4, FCHSD2, FCRL4, FDFT1, FERMT3, FEZF2, FGD3, FGD6, FGF12, FGF13, FGF14, FGF3, FGGY, FHIP2A, FHIT, FHL2, FHOD3, FIP1L1, FLNB, FLVCR2, FMN1, FMN2, FMNL3, FMO1, FN3K, FNDC3B, FOXA1, FOXA3, FOXJ3, FOXK2, FOXO1, FOXP1, FOXP2, FRG1, FRK, FRMD1, FRMD3, FRS2, FRY, FRYL, FSCN2, FSIP1, FSTL5, FXR1, FYB2, G3BP1, GAA, GAB2, GABBR2, GABPB2, GABRB3, GABRG3, GABRP, GALNT13, GALNT15, GALNT17, GALNT18, GATA4, GATA6, GBF1, GDA, GDE1, GDPD5, GDPGP1, GFM2, GFOD1, GFPT1, GFRA1, GFRAL, GGCX, GHR, GIMAP8, GIN1, GLCCI1, GLDN, GLE1, GLI2, GLI3, GLIS3, GLRA3, GLRB, GMCL1, GMDS, GMFG, GNAS, GNE, GNGT1, GNL1, GNPTAB, GNS, GOLPH3L, GOLT1A, GON4L, GPATCH1, GPC2, GPC5, GPC6, GPHN, GPM6A, GPR156, GPX7, GRAMD4, GRB14, GREB1L, GRHL2, GRID1, GRID2, GRIK2, GRIK4, GRIN3A, GRIP1, GRK5, GRM1, GRM3, GRM4, GRM5, GRM7, GRM8, GRXCR1, GSDME, GSE1, GSR, GSTM2, GTF2F2, GTF2IRD1, GTF2IRD2, GTPBP2, GUCA1B, GUCD1, GUCY1A2, GYS1, H2BC15, HABP2, HAPLN2, HAUS8, HAVCR2, HBP1, HCK, HCN1, HCN3, HDAC7, HDAC9, HEATR5B, HERC1, HERC2, HIF1A, HIVEP3, HK1, HKDC1, HMCN1, HMGA2, HMGB1, HMGCLL1, HNRNPA2B1, HOOK3, HOXC10, HPSE2, HS1BP3, HS3ST3B1, HS6ST3, HSF1, HSF5, HSPA5, HSPA8, HSPG2, HTR4, HUNK, HUWE1, IAH1, ICE2, IDH3A, IDO1, IFFO2, IFT56, IFT80, IGF2BP3, IGSF23, IKBKB, IKZF3, IL16, IL17A, IL17RA, IL17REL, IL1R1, IL1R2, IL1RAPL1, IL1RAPL2, IL23R, IL26, IL2RB, IL31RA, IL38, IL6R, ILRUN, IMMP2L, IMMT, INPP4B, INPP5A, INTS11, IPO8, IPPK, IQSEC1, IQSEC3, IRF3, ITFG1, ITGA6, ITGAM, ITGAV, ITGBL1, ITIH1, ITLN1, ITPR1, ITPR2, IWS1, JAK2, JAKMIP2, JAZF1, JHY, JMJD1C, JPT1, JUP, KALRN, KANK1, KANK4, KANSL1, KAT2B, KAT6A, KAT6B, KATNAL2, KBTBD11, KCNAB1, KCNAB2, KCNB2, KCNC2, KCND2, KCNH1, KCNH3, KCNH7, KCNIP1, KCNIP4, KCNJ12, KCNJ16, KCNK10, KCNK5, KCNK9, KCNMA1, KCNMB2, KCNQ1, KCNQ5, KCTD3, KCTD8, KDM4C, KDM6A, KHDRBS2, KIAA0232, KIAA0513, KIAA0825, KIAA1217, KIAA1328, KIAA1586, KIF13A, KIF15, KIF16B, KIF1B, KIF23, KIF24, KIF26B, KIF2C, KIF3B, KIF5B, KIF6, KIFC3, KIRREL3, KL, KLF12, KLF13, KLF5, KLHDC2, KLHL1, KLHL12, KLHL3, KMT2C, KPNA1, KRAS, KRT8, KRT80, KRTAP9-6, KSR2, L3MBTL4, LAMA3, LAMA4, LAMB4, LAMC2, LARGE1, LARP1, LCLAT1, LCMT2, LCP1, LCP2, LCT, LDLRAD4, LEMD3, LGR5, LHFPL2, LHFPL3, LIMA1, LIMS1, LIN52, LIN7A, LINGO2, LMF1, LMLN, LMNTD1, LMTK1, LMTK3, LNPEP, LNX2, LONP2, LPAR1, LPP, LRAT, LRCH1, LRFN2, LRIG3, LRIT1, LRMDA, LRP1B, LRP3, LRP6, LRPPRC, LRRC1, LRRC4C, LRRC61, LRRC7, LRRTM4, LSAMP, LSM12, LTBP4, LUZP1, LYPD5, LYRM4, LYST, MACF1, MACROD2, MAD1L1, MAGI1, MAGI2, MAGI3, MAGT1, MAJIN, MALT1, MAMDC2, MAMDC4, MAML2, MAN1A1, MAN2A2, MAP2, MAP2K4, MAP2K5, MAP3K1, MAP3K12, MAP3K2, MAP3K21, MAP3K9, MAP4K1, MAPK13, MARCHF1, MARCHF2, MARCHF8, MARK2, MAST4, MATN2, MBD2, MBD3, MBD5, MBP, MCF2L, MCPH1, MCTP1, MDGA2, MDN1, ME1, MECOM, MED1, MED11, MED13, MED13L, MED24, MED6, MED8, MEF2A, MEGF10, MEMO1, METAP1, METAP1D, METRNL, METTL2B, MEX3C, MFHAS1, MGAT5, MGST1, MIB1, MICA, MICAL2, MICAL3, MICU1, MID1, MIMS1, MINDY2, MINDY4, MIPOL1, MKI67, MKLN1, MKX, MLIP, MLLT3, MMP13, MMP16, MMP20, MMS19, MMUT, MNDA, MOB4, MOCS1, MOCS2, MON2, MORF4L1, MPP1, MPP4, MROH1, MROH2B, MROH6, MRPL57, MRPS10, MRPS15, MRRF, MRTFB, MSH4, MSL2, MSRA, MSRB3, MTAP, MTARC1, MTMR9, MTOR, MTR, MTUS1, MTUS2, MUSK, MX1, MXRA7, MYB, MYH10, MYH7, MYH9, MYLK, MYO10, MYO18B, MYO1B, MYO1D, MYO3A, MYO5B, MYO5C, MYO9A, MYRFL, MYRIP, MYT1L, N4BP2, N4BP2L1, NAALADL2, NALF1, NARF, NARS2, NAT10, NAV1, NAV3, NBAS, NBEA, NCALD, NCAM2, NCAN, NCK2, NCKAP5, NCOA1, NCOA2, NCOR2, NDFIP2, NDST3, NDUFC1, NDUFS4, NEBL, NECAP2, NECTIN1, NECTIN2, NEDD4L, NEDD9, NEGR1, NEIL2, NEK11, NEK4, NELL1, NET1, NEURL1B, NF2, NFIA, NFIB, NFIC, NFX1, NFXL1, NGEF, NHS, NHSL2, NID1, NIM1K, NINL, NIPAL2, NIPBL, NISCH, NKAIN2, NKAIN3, NKAIN4, NLGN1, NLRP12, NMNAT2, NMUR2, NNMT, NOC4L, NOD1, NOMO1, NOS1, NOTCH2, NOX4, NPAS3, NPC1, NPFFR2, NPIPB2, NPLOC4, NPM1, NPRL3, NPSR1, NR1H2, NR3C2, NR6A1, NRBP1, NRG1, NRG3, NRIP1, NRIP3, NRXN1, NRXN2, NRXN3, NSD1, NSG2, NSUN6, NTM, NTN1, NTRK1, NTRK2, NTSR1, NUBP1, NUBPL, NUCKS1, NUDCD3, NUDT2, NUP133, NUP153, NUP188, NXPH2, NYAP2, ODAD1, ODAD2, OGDH, OGG1, OPCML, OPHN1, ORC5, OSBPL1A, OSBPL5, OSBPL9, OTUD7A, OXR1, P3H2, P3H4, P4HA3, PACRG, PAFAH1B1, PAH, PAIP1, PAK2, PAK4, PAN3, PANK2, PAPLN, PAPPA2, PARD3, PARD3B, PARP11, PBX1, PC, PCBP2, PCCB, PCDH15, PCDH9, PCNX2, PCSK2, PCSK5, PDCD1LG2, PDCL2, PDE10A, PDE1A, PDE3B, PDE4A, PDE4D, PDE4DIP, PDE6G, PDE7B, PDGFC, PDGFD, PDLIM5, PDS5B, PDSS2, PDZRN4, PEAK1, PELI2, PEX5L, PFN1, PGAP1, PGM2L1, PHACTR1, PHC1, PHF20, PHF8, PHIP, PHTF2, PI16, PI4KA, PIAS1, PIAS2, PIBF1, PICALM, PID1, PIEZO2, PIK3C2G, PIK3CD, PIK3R1, PIK3R5, PIKFYVE, PIP5K1B, PIWIL2, PKD1L1, PKHD1, PKIA, PKIG, PKLR, PKM, PLA2G4C, PLAT, PLBD1, PLCB1, PLCB4, PLCH1, PLD2, PLEKHA7, PLEKHA8, PLEKHG3, PLEKHS1, PLOD2, PLPPR1, PLXDC2, POC1A, POLB, POLH, POLR3C, PON1, POT1, POU2AF1, POU2F2, PPA1, PPARA, PPARG, PPFIBP1, PPM1H, PPP1R13B, PPP1R16B, PPP1R1C, PPP1R3F, PPP2R2A, PPP3R1, PPP4R1, PPP4R2, PPP5C, PPP6R3, PPT1, PRDM5, PRKAA1, PRKACB, PRKCH, PRKD1, PRKD3, PRKDC, PRKG1, PRKN, PRMT1, PRMT3, PRMT8, PRPF19, PRR3, PRR36, PRR5L, PRSS12, PRSS36, PRTFDC1, PRTG, PRUNE2, PSAP, PSD, PSD2, PSD3, PSG6, PTBP3, PTCD3, PTCHD4, PTK2, PTPN1, PTPN12, PTPN13, PTPN2, PTPN4, PTPRB, PTPRD, PTPRG, PTPRJ, PTPRM, PTPRN2, PTPRO, PTPRR, PTPRT, PUDP, PUM1, PUM3, PUS10, PXDN, PYY, QRICH2, QRSL1, QSOX2, QTMAN, R3HDM1, RAB11FIP1, RAB11FIP3, RAB14, RAB1A, RAB22A, RAB25, RAB27B, RAB28, RAB31, RAB38, RAB3GAP1, RAB3IP, RAB6A, RAB9A, RABGAP1L, RACGAP1, RAD51B, RALB, RALBP1, RALGAPB, RALYL, RAMP3, RANBP9, RAPGEF2, RAPGEF4, RAPGEF5, RARA, RASA2, RASAL2, RASIP1, RASSF8, RASSF9, RBBP6, RBBP8, RBBP8NL, RBFOX1, RBFOX3, RBL1, RBM25, RBM28, RBM33, RBM34, RBM4, RBM47, RBM5, RBMS3, RCN1, RCOR1, REG3G, REL, REPS2, RERE, RERG, REV3L, RFC3, RFT1, RFTN2, RFX2, RGPD2, RGS7, RHBDF2, RHOBTB1, RIC8A, RIMS1, RIMS2, RIMS4, RIN2, RIN3, RINT1, RIPOR2, RMND1, RNASE11, RNF121, RNF144B, RNF150, RNF157, RNF170, RNF180, RNF213, RNF43, RNLS, RNMT, ROBO1, ROBO2, ROCK1, ROR1, ROR2, RORB, RP2, RPH3AL, RPL37A, RPRD2, RPS11, RPS6KA1, RPS6KB1, RPS6KC1, RSBN1L, RSPH6A, RSPH9, RSPRY1, RTEL1, RTKN2, RUNX1, RUNX1T1, RUNX2, RUNX3, RXYLT1, RYR1, RYR2, RYR3, SACK1F, SAE1, SALL2, SAMD12, SAMD5, SAPCD2, SASH1, SAXO1, SAXO6, SBF2, SBNO2, SCAF1, SCAF4, SCAP, SCAPER, SCCPDH, SCFD1, SCMH1, SCNN1G, SCOC, SCRT2, SCUBE2, SDCCAG8, SDHAF4, SDK1, SDS, SEC63, SEH1L, SEL1L2, SELENOP, SELENOT, SEMA3A, SEMA4D, SEPTIN10, SERHL2, SERPINI1, SETD2, SETDB1, SETX, SF3B3, SFMBT1, SFTPD, SGCA, SGCD, SGCG, SGCZ, SGK3, SH2D4B, SH3BP4, SH3GL2, SH3RF2, SHANK2, SHBG, SHCBP1L, SHPRH, SHROOM2, SHROOM3, SIGIRR, SIK3, SIL1, SIN3A, SINHCAF, SIRPA, SKA3, SLAIN1, SLC12A2, SLC12A8, SLC13A4, SLC15A1, SLC16A12, SLC16A9, SLC17A3, SLC1A1, SLC1A2, SLC20A2, SLC22A14, SLC22A3, SLC24A2, SLC25A12, SLC25A21, SLC25A25, SLC25A46, SLC26A2, SLC26A4, SLC27A4, SLC29A2, SLC30A7, SLC35C1, SLC35D4, SLC37A3, SLC38A4, SLC44A5, SLC45A4, SLC5A9, SLC6A18, SLC6A3, SLC71A2, SLC8A2, SLC8B1, SLC9A1, SLC9A8, SLC9A9, SLC9C2, SLCO1A2, SLCO1C1, SLCO5A1, SLFNL1, SLIT2, SLITRK4, SLMAP, SMAD4, SMARCA4, SMARCC1, SMARCD2, SMC5, SMCHD1, SMG1, SMG6, SMG7, SMIM14, SMIM19, SMIM21, SMIM8, SMOC2, SMS, SMYD3, SND1, SNORC, SNRPB, SNTB2, SNTG1, SNX13, SNX14, SNX27, SNX29, SNX3, SNX30, SNX7, SOCS4, SORCS1, SORCS2, SOX5, SOX6, SPAG1, SPAG16, SPATS2L, SPDYE3, SPEF1, SPHKAP, SPIDR, SPINK5, SPIRE1, SPOCK1, SPOCK2, SPSB4, SPTBN1, SPTBN4, SPTLC3, SPTSSB, SRGAP1, SRPK1, SRPK2, SRSF4, SSC5D, SSH2, SSPN, SSR3, SSRP1, SSU72, ST18, ST3GAL6, ST6GAL1, ST6GAL2, ST6GALNAC5, ST8SIA6, STAG1, STAMBPL1, STARD13, STARD3, STARD9, STAT1, STEAP1B, STEAP2, STEAP3, STIM1, STK17A, STK3, STK39, STPG2, STRAP, STRN, STS, STX3, STX5, STXBP1, STXBP4, STXBP5L, STXBP6, SUCLG2, SUFU, SUGCT, SUMF1, SUPT3H, SUSD1, SVIL, SVOPL, SYCP1, SYNCRIP, SYNE1, SYNPR, SYT1, SYT2, SYTL2, TACC3, TAF4B, TAFA2, TAFA5, TANC1, TANGO6, TAOK1, TAOK3, TASOR2, TASP1, TBC1D10A, TBC1D12, TBC1D16, TBC1D30, TBC1D5, TBC1D8, TBCCD1, TBCD, TBCEL, TBX4, TBXAS1, TCF4, TCF7L2, TDRKH, TEAD1, TECPR2, TECRL, TEF, TEKT5, TENM2, TENM3, TENM4, TEP1, TESPA1, TEX35, TFAP2A, TFEC, TFR2, TG, TGFA, TGIF1, THADA, THAP2, THAP4, THOC1, THSD4, THSD7A, THSD7B, TIA1, TIAM1, TIAM2, TIMM9, TIPRL, TJAP1, TJP2, TLK1, TM7SF3, TMBIM4, TMCC1, TMEM108, TMEM117, TMEM132C, TMEM132D, TMEM14A, TMEM170B, TMEM178B, TMEM181, TMEM192, TMEM245, TMEM248, TMEM26, TMEM270, TMEM39B, TMTC2, TNFSF4, TNKS, TNR, TNRC18, TNRC6B, TNS3, TOMM20, TOMM40L, TOP1, TOR1AIP2, TP53, TPCN1, TPCN2, TPO, TRA2B, TRAF1, TRAF2, TRAK1, TRAPPC9, TRDN, TREML2, TRHDE, TRIM2, TRIM24, TRIM26, TRIM3, TRIM67, TRIM69, TRIO, TRMT10C, TRMT2A, TRPC4, TRPM3, TRPM8, TSC22D3, TSEN2, TSHZ2, TSKS, TSPAN3, TSPAN8, TTBK1, TTC21B, TTC28, TTC29, TTC39A, TTC39B, TTF2, TTLL11, TTLL9, TTYH3, TUBD1, TUBGCP2, TUFT1, TYRO3, TYROBP, TYW1, UBA2, UBA3, UBAP1L, UBAP2, UBAP2L, UBB, UBE2D3, UBE2D4, UBE2E3, UBE2R2, UBE3C, UBE4B, UBL3, UBQLN1, UBR4, UGGT2, UIMC1, ULK4, UMAD1, UNC13B, UNC13C, UNC5C, UNC5D, UNC93A, UPF2, UPK3B, URAD, URI1, USH2A, USP12, USP14, USP15, USP16, USP17L2, USP28, USP44, USP47, USP48, USP54, UTP23, UTP4, UTRN, VAPB, VARS1, VAV3, VCL, VCPIP1, VDAC3, VGLL4, VIPR2, VIT, VOPP1, VPS13B, VPS13C, VPS13D, VPS50, VPS53, VPS8, VRK1, VWA2, VWA7, VWA8, VWC2, WAC, WASF3, WBP4, WDFY2, WDFY3, WDR19, WDR37, WDR49, WDR64, WDR7, WDR70, WIF1, WIPF2, WNK1, WNK4, WSCD1, WT1, WWOX, WWP1, WWTR1, XIRP2, XKR4, XKR6, XPC, XPO4, XPOT, XPR1, XRN2, XRRA1, XTBD1, XYLT1, XYLT2, YEATS4, YLPM1, YWHAZ, ZBTB20, ZBTB24, ZBTB38, ZBTB8A, ZC2HC1B, ZC3H13, ZC4H2, ZCCHC7, ZDHHC11, ZDHHC14, ZDHHC24, ZFHX3, ZFHX4, ZFP14, ZFP64, ZFPM1, ZFTRAF1, ZFYVE19, ZFYVE26, ZFYVE28, ZMAT4, ZNF143, ZNF28, ZNF346, ZNF365, ZNF385B, ZNF44, ZNF461, ZNF487, ZNF496, ZNF521, ZNF527, ZNF536, ZNF585A, ZNF618, ZNF653, ZNF664, ZNF675, ZNF704, ZNF736, ZNF791, ZNF804A, ZNF839, ZNF90, ZNF99, ZNRF1, ZPBP, ZRANB2, ZSCAN5A
